Source: Rummagene, which extracts columns of genes from supplementary tables. Genes are given as human symbols even where the study used another organism, and not in the table's order.

Genes (6): MMP3, MMP2, DDR1, MMP13, MMP9, DDR2
Column: asj-2021-0380.nxml--Variable
Caption: other hand, DDR2 and DDR1 expression patterns were found to have a positive connection (**Table 2**)  Correlation matrix of Pearson correlation coefficients and significance levels among gene expressions, LF thickness and LF fibrosis in two groupsLF thicknessLF fibrosisDDR1DDR2Prot_DDR1Prot_DDR2MMP2MMP3MMP9MMP13

Paper: PMC9977973
